Paper: PMC8558147
Source: Rummagene, which extracts columns of genes from supplementary tables. Genes are given as human symbols even where the study used another organism, and not in the table's order.

Column: 13619_2021_96_MOESM6_ESM.xls-Sheet1-Table_1_qPCR_primer_information
Caption: by SimpliNano (GE Healthcare, USA). One microgram total RNA was reverse-transcribed into cDNA with PrimeScript™**1**  Additional file 6: Table 1. qPCR primer information
Genes (7): KRT10 KRT18 KRT5 KRT8 NRTN SPRR1B STMN1
